Gene lists read by software from the paper's tables and supplementary files (Rummagene). Names were converted to human gene symbols, whatever the organism studied; row order is not kept.

Genes (23): HIF1A, AKT1, IL3, S1PR5, IL6, SLFN5, SIRT6, TBP, BCL2, EP300, IL5, EEF2, IL7R, SDHA, SIRT3, XRCC5, SFPQ, TNF, NFKB1, CNR2, SIRT1, IL4, TBX21
Column: 12967_2022_3733_MOESM1_ESM.docx-0-Gene
Caption: WI, USA according to the manufacturer’s recommendations using the primers listed in Additional file **1**  Additional file 1: Table S1. Primers for qPCR analysis. Table S2. Differentially expressed proteins of activated CD8+ T cells from young and old donors in the presence and absence of HDACi. Table S3. Classification of GO terms returned by STRING for the differentially expressed proteins

Paper: PMC9682763
